Paper: PMC6530423
Source: Rummagene, which extracts columns of genes from supplementary tables. Genes are given as human symbols even where the study used another organism, and not in the table's order.

Column: Data_Sheet_1.docx-0-Gene
Caption: (Interactive Biosoftware) software. The nomenclature of the alterations was based on the mRNA sequence (**Supplementary Table 1**)  Click here for additional data file
Genes (24): ATRX AURKB CDCA5 DDX11 ESCO1 ESCO2 ESPL1 HDAC8 KMT2A MAU2 NIPBL PDS5A PDS5B PLK1 PTTG1 RAD21 RECQL4 SGO1 SMC1A SMC3 STAG1 STAG2 TAF6 WAPL
